Paper: PMC2938208
Gene lists read by software from the paper's tables and supplementary files (Rummagene). Names were converted to human gene symbols, whatever the organism studied; row order is not kept.

Column: supp_gkq268_nar-02284-x-2009-File016.xls-top15_WWM-Q-Unnamed_5
Caption: Supplementary Data
Genes (153): AAMDC, ACSS1, ACSS2, ADAMTS6, AGPAT1, AIM2, ALG10, ALS2, AMER1, AMY1A, ANKRD17, APOL3, ATF3, ATXN7L2, BCAN, BCAT1, BLZF1, BRIP1, BTN3A2, BTN3A3, C2CD2, CALM2, CCDC28B, CELA3A, CEP44, CIITA, CLEC4A, CMTM3, CREB3, CUEDC1, CWF19L1, DEDD, DGKA, DHX35, DUSP10, DYNC1I2, EFCAB12, EHD1, ELL3, EPHA4, EVI5L, FANCF, FBXO8, FCRL4, FOXP1, FOXS1, GAL3ST4, GGTLC1, GGTLC2, GLI3, H2AC12, H2BC12, H3C15, HEATR1, HIGD1A, HIRIP3, HMBOX1, HMGN4, HNRNPK, IFIT2, IFNL2, INHBC, INO80E, INPPL1, INTS9, ITGB7, IVNS1ABP, KCNH8, KIF18A, KLHDC9, KRT85, LAMTOR4, LDB1, LMO2, LRRC41, LYRM7, MAGEA1, MAN1C1, METTL15, MGST2, MIDEAS, MORN4, MRPS23, MTHFS, MTMR11, MVP, MYC, MYL6, NDUFA5, NEGR1, NFIX, NME7, NR3C1, NUB1, OCIAD2, OR6K2, ORC4, PCDH18, PEX12, PIK3CA, PKD1L1, PSMA4, PSMB10, PSMB8, PTPN18, PTPN6, PVRIG, PXMP4, PYM1, QRSL1, RALY, RBCK1, RBM25, RFX5, RGS3, RIOK2, RMI1, RNASEL, RNF13, RPL10A, RPS6, RSF1, RTN4IP1, SEPTIN7, SH2B3, SLC25A22, SMDT1, SMG5, SNRPF, SP100, SP110, SPATA4, SPC25, STAT6, TAPBP, THADA, TLN1, TMEM179B, TMEM79, TNFRSF10B, TNRC6B, TPD52L1, TRIM34, TRIM44, TSLP, UBR2, UQCRC2, UQCRH, YWHAH, ZFP36L1, ZHX1, ZNF385A, ZSCAN2

Column: supp_gkq268_nar-02284-x-2009-File014.xls-Supplemental_Table_1-Unnamed_7
Caption: Supplementary Data
Genes (267): AAMDC, ACSS1, ACSS2, ADAMTS13, ADAMTS6, AGK, AIM2, ALDH1B1, ALG10, ALG9, ALS2, AMER1, AMY1A, ANGEL2, ANKRD17, AP3S2, APOL3, ASB8, ATF3, ATF6, ATN1, ATP6V0D1, ATXN7L2, BBS9, BCAN, BCAP31, BCAT1, BLVRA, BMS1, BNIP5, BRIP1, BTN3A2, BTN3A3, BUD31, C1QC, C2CD2, CALM2, CCDC127, CCDC28B, CCDC32, CCL4, CCNB1IP1, CDK2AP2, CELA3A, CELA3B, CENPH, CEP44, CFAP45, CHM, CIITA, CLEC4A, CLIP4, CMTM3, COQ8B, CSF1, CUEDC1, CWF19L1, CYB5B, CYP1A1, DCC, DEDD, DHX35, DLL3, DLX4, DNAAF8, DUSP10, DYNC1I2, EEF1G, EFCAB12, EHD1, ELL3, ELMOD3, ELOVL1, EML2, EPHA4, EVI5L, FAM222B, FANCF, FBXO16, FCRL4, FOXP1, FOXS1, FRA10AC1, FUS, GAL3ST4, GGTLC1, GJA8, GLI3, GLT8D1, GNAT1, GPR84, H2BC12, H2BC18, HAS3, HEATR1, HIGD1A, HIRIP3, HMBOX1, HMGN4, HNRNPA1L2, HNRNPK, HSPA4L, IFIT2, IFNL2, IGFN1, ILF2, INHBC, INPPL1, INTS8, ITGB7, IVNS1ABP, KBTBD4, KCNH8, KCNQ1, KIF18A, KLHDC9, KRT10, KRT85, LAMTOR4, LDB1, LINS1, LMCD1, LMO2, LRRC41, LYRM7, LYSMD1, LYSMD4, MAGEA1, MAGI2, MAN1C1, MCFD2, MEIS1, MFAP4, MGAT2, MGST2, MIDEAS, MORN2, MORN4, MRPS23, MTHFS, MTMR11, MUCL3, MVP, MYC, MYL6, MYO1B, NDUFA5, NEGR1, NEU1, NFE2L2, NFIX, NIBAN3, NME7, NR3C1, NRAS, NUB1, NUCB1, NUDT9, NUP107, OBI1, OCIAD2, OR56B4, OR6K2, ORC4, OSBPL3, PARP8, PBX2, PCDH18, PEX12, PHB1, PIGR, PIK3CA, PKD1L1, PLAAT4, POFUT1, PPFIBP2, PRUNE1, PSMA4, PSMB10, PSMB8, PTPN18, PTPN6, PVRIG, PXMP4, PYM1, QRSL1, RAB3IL1, RABIF, RALY, RBBP5, RBCK1, RBM25, RFX1, RFX5, RGS3, RIC8A, RIOK2, RLIM, RMDN3, RNASEL, RNF13, RPL10A, RPS6, RSPH14, S100A6, SART3, SDR39U1, SEPTIN7, SF3B6, SH2B3, SH3BP5L, SHMT2, SLC25A22, SLC7A11, SMDT1, SMG7, SMPD3, SMS, SNRPF, SP100, SP110, SPANXN5, SPATA4, SPC25, SSR2, STAT6, TAGLN3, TAPBP, TBC1D22B, TECPR1, THADA, THAP12, TIPRL, TLN1, TMEM179B, TMEM205, TMEM39A, TMEM69, TMEM79, TMF1, TNFRSF10B, TNPO3, TNRC6B, TPD52L1, TRIM34, TRIM44, TSLP, TWF2, UBR2, UFM1, UQCRC2, UTP18, WBP1L, WDR5, WDR54, WFDC5, XAB2, YWHAH, ZDHHC4, ZFP36L1, ZHX1, ZMAT3, ZNF385A, ZNF516, ZNF597, ZSCAN2, ZSCAN5A

Column: supp_gkq268_nar-02284-x-2009-File014.xls-Supplemental_Table_1-Unnamed_13
Caption: Supplementary Data
Genes (36): ABCD1, AGPAT1, ANKS3, ASB7, BET1L, BLZF1, CREB3, DGKA, DHX57, FBXO8, GGTLC2, GPBP1L1, H2AC12, INO80E, INTS9, ISCU, ITPKC, METTL15, MINDY1, MRPL43, NAA60, NDUFS3, PDAP1, PLAGL2, RETSAT, RMI1, RPL36AL, RSF1, RTN4IP1, SCNM1, SDHA, SMG5, SPCS1, TMEM217, TULP2, UQCRH
